Source: Rummagene, which extracts columns of genes from supplementary tables. Genes are given as human symbols even where the study used another organism, and not in the table's order.

Genes (44): UQCRB, COX6A1, COX4I1, COX7A2, ATP5F1E, DMAC2L, ATP5PF, COX6B1, COX5A, SDHC, UQCRH, UQCRC1, COX6B2, ATP5F1D, COX7B, UQCRC2, NDUFA11, NDUFAF4, COX6A2, ATP5MC3, CYCS, ATP5F1C, NDUFA2, NDUFB7, SDHD, NDUFS3, COX6C, UQCR11, NDUFV2, SDHB, COX4I2, SDHA, ATP5PO, NDUFS1, NDUFS2, NDUFS7, COX7C, COX5B, UQCR10, NDUFA10, UQCRQ, NDUFV3, COX7A1, NDUFV1
Column: cancers-12-01267.nxml--TCGA
Caption: of the glutamine transporters yet was correlated with GLS and GLUD2 (Figure 8E and **Table 5**)  Correlation between OCSC markers and glutamate transporters and key enzymes in glutamate/glutamine metabolism in TCGA. Red indicates significant positive and black indicates insignificant p-values of either positive or negative correlationsSLC1A1SLC1A2SLC1A3SLC1A4SLC1A5SLC1A6SLC1A7GLSGLUD1GLUD2

Paper: PMC7281273
